Source: Rummagene, which extracts columns of genes from supplementary tables. Genes are given as human symbols even where the study used another organism, and not in the table's order.

Genes (6): PELI1, TRIM25, TNFAIP3, CYLD, TBK1, MIB2
Column: v1.xml-Table_1-Regulator

Paper: PMC8917977
